Paper: PMC8886672
Gene lists read by software from the paper's tables and supplementary files (Rummagene). Names were converted to human gene symbols, whatever the organism studied; row order is not kept.

Column: Table_7.xlsx-TCGA_BRCA_2subtypes_finetune_lo-Supplementary_Table_7_Defferentially_expressed_genes_between_Subtype_2_and_Subtype_1_patients
Caption: 111 genes that are differentially expressed between BC-CMS (|log2FC|>0.585, FDR <0.05, Figure 4A and **Supplementary Table 7**)  Click here for additional data file
Genes (90): ACAN, ACE2, ADCYAP1, AKR1B15, ARHGAP36, ASCL1, B4GALNT2, BAALC, BCHE, BPIFB2, C8orf34, CA2, CCR7, CD177, CD52, CDC20B, CEL, CHGA, CHIT1, CHRDL2, CHRNA9, COL11A2, COL9A1, CORO6, CPA4, CR2, CRISPLD1, CRTAC1, CSN3, CXCL17, DCD, DES, ECEL1, ECRG4, FAM3D, FCRLB, FDCSP, FGB, FMO3, GABRQ, GPER1, GPM6A, GSTM5, HAPLN1, HDC, IGF2, IGSF1, IRS4, KLK14, KRT4, LALBA, LIN28A, LRP4, LTB, MARCO, MKX, MLC1, MS4A1, MUC19, MUC2, MUC5B, NCAN, NECAB1, NSG2, NTS, OGN, OPRPN, PAX5, PCDH9, PEX5L, PIGR, PTGDS, SBSN, SCG2, SCGB1D2, SCGN, SELL, SLC26A3, SLC5A8, SMCO3, SPDYC, TMEM213, TPSB2, TRIM72, TRPA1, TSPAN8, UGT2B11, UGT2B4, WT1, XDH
